Paper: PMC4181757
Source: Rummagene, which extracts columns of genes from supplementary tables. Genes are given as human symbols even where the study used another organism, and not in the table's order.

Column: 1756-0381-7-19-S9.pdf-0-Unnamed_6
Caption: Full details of result metrics of the top 10 interactions are provided Additional file **9**  Additional file 9: Table S4Detailed results for the 10 most nominally significant interactions. Linear models are presented in A-D and results from MDR analysis in E. All top 10 interactions of each method are LD filtered (r2 < 0.2). Abbreviations: AP, attributable proportion due to interaction; Permuted P, permuted P value, corrected for multiple comparisons; 00, 01, 10 and 11 denotes risk (1) or no risk (0) genotype for marker 1 and marker 2; OR, odds ratio estimates for the interaction term in the multiplicative method; P values of the multiplicative method are derived for the interaction term; AUC, area under the curve metrics derived from the ROC analysis (metrics for the diagnose classifier for a particular set of par-wise markers); For the MDR method OR's are calculated using the number of cases/controls in high and low risk groups as defined in the MDR analysis; Balanced accuracy, statistical metrics denotes how accurately individuals are classified into high versus low risk groups; The MDR P values are derived from test for significance of the OR estimates; TPR (true positive rate) and FPR (false positive rate) is the sensitivity and specificity metrics to test the diagnose classifier for a particular set of pair-wise markers; PAF, population attributable fraction, proportion of disease burden in the population due to exposure to genetic risk. For each MDR risk group (high risk and low risk) are the number of cases/controls and genotype combinations displayed (-2 denote missing genotype). Notes: Asterisk (*) denotes that recoding of the preventive factors was made before measures of interaction in the additive scale were calculated. Recoding was done as follows: * 00 to 10, 01 to11, 10 to 00 and 11 to 01. ** 00 to 01, 01 to 11, 10 to 00 and 11 to 10. *** 00 to 11, 01 to 10, 10 to 01 and 11 to 00  Click here for file
Genes (7): ARHGAP10, GRIK4, GRIN2A, GRIN2B, GRIN3A, NR3C2, SLC1A1

Column: 1756-0381-7-19-S9.pdf-1-Unnamed_1
Genes (6): ARHGAP10, GRIK4, GRIN2A, GRIN2B, HTR3C, RNF20

Column: 1756-0381-7-19-S9.pdf-1-Unnamed_8
Genes (8): ARHGAP10, GRIK4, GRIN2A, GRIN2B, HTR4, LAMA4, NR3C2, SLC6A2

Column: 1756-0381-7-19-S9.pdf-2-Unnamed_1
Genes (9): GRIA2, GRIK1, GRIK5, GRIN2B, HTR2A, NR1I2, NR3C2, RPP30, SLC1A1

Column: 1756-0381-7-19-S9.pdf-2-Unnamed_8
Genes (8): COMT, GRIA1, GRIK4, GRIN2A, GRIN2B, GRIN3A, HTR5A, LAMA4

Column: 1756-0381-7-19-S9.pdf-3-Unnamed_1
Genes (9): ARHGAP10, GRIA1, GRIA4, GRIK2, GRIN2B, GSK3B, NR3C2, NTRK2, SLC1A1

Column: 1756-0381-7-19-S9.pdf-3-Unnamed_8; 1756-0381-7-19.pdf-2-Unnamed_1
Genes (6): COMT, GRIA1, GRIN2A, HTR3B, LAMA4, SLC6A2

Column: 1756-0381-7-19.pdf-0-Unnamed_2
Genes (8): ARHGAP10, GRIK4, GRIN2A, GRIN2B, GRIN3A, NR3C2, SLC1A1, SLC6A2

Column: 1756-0381-7-19.pdf-1-HTR4
Genes (10): ARHGAP10, COMT, GRIA1, GRIK4, GRIN2A, GRIN2B, GRIN3A, HTR5A, LAMA4, NR3C2

Column: 1756-0381-7-19.pdf-3-Unnamed_3
Genes (8): BDNF, FKBP5, GRIA1, GRIK2, GRIN2B, GRIN3A, GSK3B, HTR3C
